Paper: PMC4958965 (part 1 of 6)
Source: Rummagene, which extracts columns of genes from supplementary tables. Genes are given as human symbols even where the study used another organism, and not in the table's order.

Column: srep30281-s14.xls-A3YvsL40-TargetGene
Caption: Supplementary Table S13
Genes (2291): A1BG, AAAS, AAMP, AANAT, AARS1, AARSD1, AATF, ABCA3, ABCA4, ABCB7, ABCB8, ABCB9, ABCC5, ABCC8, ABCF1, ABCF3, ABCG4, ABHD11, ABHD12, ABL1, ABR, ABTB3, ACAA1, ACAD8, ACADS, ACADVL, ACAP1, ACBD5, ACCS, ACER1, ACKR3, ACO1, ACO2, ACOT13, ACOX3, ACP5, ACSF2, ACSF3, ACSS2, ACTG2, ACTL6B, ACTL7B, ACTN4, ACTR1B, ACTR3B, ACY1, ADA, ADAM32, ADAMTS17, ADAMTSL1, ADCK1, ADCK5, ADCY9, ADD2, ADM, ADM5, ADORA1, ADPGK, ADPRHL1, ADRB3, AEBP1, AFAP1L1, AFDN, AFG3L2, AFMID, AGER, AGFG2, AGK, AGPAT2, AHNAK2, AIF1, AIPL1, AJAP1, AJUBA, AKAP4, AKT1, ALDH1L1, ALDOA, ALDOC, ALG1, ALOX12B, ALS2CL, ALX3, AMER1, AMT, ANAPC11, ANAPC15, ANGEL1, ANGPTL4, ANGPTL6, ANKHD1, ANKRD13A, ANKRD16, ANKRD35, ANKRD39, ANKRD54, ANKZF1, ANO10, ANXA2, AP1M1, AP1M2, AP2A1, AP2A2, AP2S1, AP3B2, APBA3, APOA2, APOA4, APOC2, APOM, APRT, APTX, AQP2, ARFGAP1, ARFGAP2, ARHGAP10, ARHGAP22, ARHGAP33, ARHGAP35, ARHGAP9, ARHGDIA, ARHGDIG, ARHGEF1, ARHGEF11, ARHGEF17, ARHGEF37, ARHGEF40, ARID3B, ARIH2, ARL11, ARL4D, ARL6IP4, ARMC5, ARPC1B, ARR3, ARRB1, ARSA, ASAP2, ASB13, ASCC2, ASGR2, ASIC2, ASIP, ASNS, ASPHD1, ASPHD2, ASPRV1, ASS1, ASTN1, ASTN2, ATF5, ATF7IP2, ATG13, ATG14, ATOX1, ATP13A1, ATP13A2, ATP1A1, ATP1A4, ATP1B2, ATP2A1, ATP2C2, ATP4A, ATP5F1D, ATP5MC1, ATP5MC2, ATP5PD, ATP6AP1, ATP6V0D1, ATP6V1F, ATP8B4, ATP9A, ATP9B, ATXN2, ATXN7L2, AUP1, AURKA, AURKAIP1, AURKB, AXIN2, B3GALT4, B3GALT6, B3GAT3, B3GNT7, B4GALNT3, B4GALT2, B4GALT5, BAD, BAHD1, BAIAP2, BANF1, BAX, BBS1, BCAM, BCAN, BCAP31, BCCIP, BCL2L1, BCL2L11, BCL2L12, BCL3, BCL6, BCL7B, BCL7C, BCL9L, BCO1, BCORL1, BDH1, BEND3, BFAR, BFSP2, BGLAP, BICD2, BIK, BIN1, BLTP2, BLVRB, BMP1, BMP6, BNIP1, BNIPL, BOP1, BORCS5, BORCS8, BPHL, BPI, BPIFA3, BPIFB1, BRD2, BRD8, BRI3, BRI3BP, BSCL2, BSG, BTBD2, BTBD9, BUD13, C1QA, C1QB, C1QC, C1QTNF1, C1QTNF12, C1QTNF5, C2, C2CD2L, C4A, C6, CA11, CA14, CA2, CA4, CABP5, CACNA1D, CACNA1G, CACNB3, CACNG2, CACTIN, CACUL1, CAD, CADM3, CALB2, CALM3, CALR, CALR3, CALY, CAMK1, CAMK1D, CAMKK2, CAMKV, CAMSAP3, CANT1, CAPN13, CAPN3, CAPNS1, CAPZB, CARD14, CARHSP1, CARM1, CASP2, CASQ1, CATSPERQ, CAV3, CAVIN3, CBLN4, CBR3, CBX4, CBY1, CC2D1B, CCDC106, CCDC134, CCDC137, CCDC167, CCDC22, CCDC28B, CCDC63, CCDC70, CCDC8, CCDC85B, CCDC86, CCL19, CCL23, CCL28, CCL5, CCM2, CCND1, CCNI, CCNO, CCNQ, CCR5, CCR6, CCS, CD180, CD244, CD248, CD276, CD2BP2, CD300A, CD320, CD5, CD52, CD63, CD7, CD74, CD79A, CD79B, CDC123, CDC20B, CDC25A, CDC37, CDC42EP1, CDC42SE2, CDCA4, CDCA8, CDH15, CDH3, CDH5, CDHR1, CDHR5, CDK10, CDK17, CDK2AP2, CDK3, CDK5RAP3, CDK6, CDKL2, CDKN2C, CDPF1, CDT1, CDX2, CEACAM16, CEBPB, CEBPD, CEL, CELA1, CELF4, CENPB, CENPE, CENPM, CEP20, CEP85, CEP85L, CEP89, CEP97, CERS4, CES2, CFAP45, CFB, CFL1, CFP, CGN, CHCHD1, CHCHD10, CHCHD5, CHCHD7, CHD2, CHD3, CHD4, CHGA, CHI3L1, CHKA, CHKB, CHMP4B, CHPF, CHPF2, CHRM4, CHRNA2, CHST14, CHST15, CHST8, CIAO3, CIAPIN1, CIB1, CIB3, CIC, CIDEC, CIITA, CIMIP4, CINP, CISD3, CIT, CKAP4, CKMT1B, CLASRP, CLCF1, CLCN1, CLCN6, CLCN7, CLDN12, CLDN15, CLDN3, CLEC3B, CLIC1, CLIP2, CLK3, CLN3, CLP1, CLPB, CLPP, CLPS, CLPTM1L, CLSTN1, CLSTN2, CLTB, CMTM5, CMTM8, CNFN, CNN1, CNNM2, CNNM4, CNST, CNTD1, CNTNAP2, COBL, COG3, COG4, COL12A1, COL18A1, COL2A1, COL4A6, COL5A1, COL5A3, COL7A1, COL8A2, COLGALT1, COMMD4, COMMD5, COMMD7, COPG2, COPS6, COPZ2, COQ10A, COQ4, COQ8B, CORO1A, CORO1B, CORO2B, CORO7, COXFA4L2, CPA1, CPA5, CPLX2, CPNE1, CPNE6, CPNE7, CPTP, CPXM1, CPZ, CRABP1, CRABP2, CRADD, CREB3, CREB3L2, CREB3L3, CRELD2, CROCC, CRTC2, CRYAA, CRYBA4, CRYBB2, CRYBB3, CRYL1, CSF1R, CSF2, CSF2RA, CSGALNACT1, CSK, CSNK1G2, CSPG4, CSRNP1, CST6, CSTB, CTC1, CTDNEP1, CTDSP1, CTNNBIP1, CTNNBL1, CTRC, CTSA, CTU2, CUEDC2, CUL4A, CXCL12, CXCL16, CXCR2, CXCR5, CYP11A1, CYP17A1, CYP24A1, CYP2A6, CYP2E1, CYTH2, D2HGDH, DAPK1, DAPK3, DAPP1, DAXX, DAZAP1, DBNL, DBX1, DCAF4, DCAF8, DCDC2B, DCTN1, DCUN1D4, DDA1, DDB1, DDR1, DDR2, DDRGK1, DDX28, DDX39B, DDX41, DDX50, DDX51, DEAF1, DEF6, DELE1, DES, DET1, DEXI, DGCR8, DGKI, DHDH, DHPS, DHRS1, DHRS12, DHRS7C, DHX33, DHX34, DHX35, DHX38, DHX8, DIABLO, DIPK1C, DIRAS1, DKC1, DKKL1, DLG3, DLG4, DLG5, DMAP1, DMRTC2, DMTN, DNAAF1, DNAAF5, DNAH9, DNAI1, DNAI2, DNAJB1, DNAJB13, DNAJC17, DNAJC3, DNAJC5, DNAJC7, DNAL4, DNASE1L1, DNM1, DNM2, DNTTIP1, DOCK6, DOLPP1, DPCD, DPEP1, DPF2, DPH7, DPM2, DPY30, DPYSL5, DRAP1, DRC1, DRC10, DRC7, DRD2, DRP2, DST, DTX1, DTX3, DTYMK, DUS2, DUSP23, DUSP3, DUSP7, DUSP9, DYDC1, DYM, DYNLRB1, DYNLT1, E4F1, EBP, ECD, ECE2, ECEL1, ECI2, EDARADD, EEF1A2, EEF1D, EEF2, EFHD2, EFNA5, EFNB2, EFR3B, EGFL7, EGFL8, EGLN2, EHMT2, EIF1AD, EIF2AK1, EIF2B4, EIF2S1, EIF3D, EIF3G, EIF3I, EIF4A1, EIF4A3, EIF4EBP1, EIF4EBP2, EIF4G1, ELAVL3, ELL, ELMO2, ELMO3, ELMOD3, ELOF1, ELOVL1, EMC9, EMILIN1, EMILIN2, EML3, EMP1, EMP3, ENDOG, ENG, ENHO, ENSA, ENTPD6, ENTREP3, EPHB1, EPHB2, EPHB3, EPHB4, EPHX1, EPN2, ERAP1, ERBB2, ERBB4, ERH, ERI3, ESPN, ESRRA, ETV3, EVA1B, EVC, EVI5L, EXOC7, EXOSC5, EXTL3, EYA2, FABP3, FABP6, FADS2, FADS3, FADS6, FAH, FAIM2, FAM168A, FAM168B, FAM180B, FAM228A, FAM234A, FAM43A, FAM50A, FANCD2OS, FARS2, FARSA, FASN, FASTK, FASTKD4, FBXL6, FBXO2, FBXO24, FBXO41, FBXO44, FBXO6, FBXW2, FBXW4, FCER1G, FCHO1, FDFT1, FDPS, FDXR, FECH, FEM1A, FER, FER1L6, FES, FGD1, FGF8, FGFR1OP2, FGFR4, FIBP, FIG4, FIS1, FKBP2, FKBP4, FKBP6, FKBP8, FLAD1, FLI1, FLNA, FLYWCH2, FMNL1, FN3K, FNDC5, FNDC8, FNTB, FOXA2, FOXO4, FOXRED2, FOXS1, FPGS, FRS3, FSCN1, FSD1, FSD1L, FTL, FTMT, FTO, FURIN, FUT3, FXYD1, FXYD4, FXYD5, FXYD6, FYN, FZD5, FZR1, G6PC2, G6PD, GADD45B, GADD45G, GADL1, GALNS, GALNT12, GALNT6, GARIN1A, GATA5, GATAD2B, GBA1, GBX2, GCAT, GDF2, GDPD3, GEMIN8, GET3, GFI1, GFOD1, GFOD2, GGA1, GGT6, GGT7, GHDC, GHR, GIPC1, GJB2, GJB4, GJB5, GJD2, GLB1, GLB1L, GLG1, GLI1, GLI2, GLI4, GLIS3, GLRA1, GLRA2, GLRX5, GLT6D1, GLYAT, GMDS, GMEB1, GMPPA, GMPPB, GMPR, GNA13, GNA15, GNAT3, GNB2, GNG13, GNG7, GNL1, GNL3L, GNMT, GNPTAB, GPAM, GPATCH1, GPATCH4, GPBP1, GPLD1, GPR107, GPR108, GPR137, GPR139, GPR162, GPR173, GPR61, GPR68, GPRC5D, GPS1, GPX1, GPX4, GRAMD1A, GRHL2, GRHL3, GRHPR, GRIPAP1, GRK2, GRK5, GRK6, GRM1, GRN, GRPR, GSDMB, GSE1, GSG1, GSG1L, GSK3A, GSN, GSS, GSTK1, GSTP1, GSTZ1, GTF2H4, GTF3C5, GTPBP2, GTPBP4, GUCA1B, GYPC, H6PD, HAAO, HAGH, HAGHL, HAND1, HAND2, HAS3, HAUS8, HAVCR2, HAX1, HBQ1, HCK, HCLS1, HCST, HDAC5, HDAC7, HDHD3, HDLBP, HDX, HECTD3, HELT, HEPACAM, HGS, HGSNAT, HHATL, HIBCH, HID1, HIF1AN, HIP1, HIP1R, HIRIP3, HK3, HMBS, HMG20B, HMGA1, HMGB4, HMGCL, HMGXB3, HNF1B, HOXA10, HOXA6, HOXB1, HOXB5, HOXB7, HOXC10, HOXC4, HOXC6, HOXC8, HOXD4, HP, HPN, HPX, HRC, HRH3, HSBP1, HSD17B10, HSF4, HSH2D, HSP90AB1, HSP90B1, HSPB1, HSPBP1, HSPG2, HTR1A, HTR4, HTRA3, HUS1, HYAL2, ICA1, ICMT, ICOSLG, ID1, IDH2, IDH3B, IER3, IER5, IER5L, IFI6, IFIT3, IFITM1, IFNGR2, IFT122, IGF1, IGF2, IGF2BP2, IGFBP2, IGFBP5, IGSF21, IGSF8, IGSF9, IKBKE, IL12RB1, IL13, IL17B, IL18BP, IL21, IL22RA1, IL25, IL2RG, IL3, IL38, ILF3, ILKAP, IMPA2, IMPDH1, ING1, ING3, ING4, INHA, INHBA, INKA1, INO80, INO80E, INPPL1, INSC, INTS11, INTS3, IP6K1, IP6K2, IPO9, IQCF2, IQCF6, IRF1, IRF2BP1, ISY1, ITFG2, ITGA2, ITGA5, ITGA7, ITGAD, ITGB2, ITGB5, ITPKB, ITPRID2, ITPRIP, IYD, JOSD1, JTB, JUNB, KANSL3, KAT6B, KAT8, KATNB1, KCNA5, KCNB2, KCND3, KCNF1, KCNIP1, KCNJ10, KCNJ12, KCNJ5, KCNK6, KCNN1, KCTD16, KCTD18, KCTD19, KCTD7, KDM5C, KEAP1, KHK, KHNYN, KIAA0319L, KIAA0930, KIAA1958, KIF13A, KIF15, KIF16B, KIF1C, KIF24, KIFC1, KIFC2, KIFC3, KLC4, KLF13, KLF3, KLF6, KLHDC3, KLHL12, KLHL21, KLHL25, KLHL38, KLHL6, KLK5, KLK8, KRI1, KRT13, KRT14, KRT18, KRT19, KRT26, KRT36, KRT38, KRT4, KRT7, KRT79, KRT8, KRTCAP3, KXD1, KYAT1, L1CAM, LAGE3, LAMB2, LAMC2, LAMP1, LAMTOR1, LAMTOR2, LAMTOR4, LAT, LCN2, LDB1, LDLRAP1, LECT2, LEFTY2, LENEP, LGALS3BP, LGALS7, LGALS7B, LGALS9, LGI2, LGI4, LHB, LHPP, LIM2, LIMD2, LIMK2, LIMS2, LLGL1, LMAN2L, LMBR1L, LMNA, LONP1, LOXL2, LPAR3, LPCAT3, LPIN1, LPO, LRAT, LRCH3, LRFN3, LRP1, LRP6, LRRC41, LRRC45, LRRC46, LRRC47, LRRC61, LSM2, LSM7, LSP1, LSS, LST1, LTB, LTB4R, LY6D, LY6G6C, LY6G6D, LY6H, LY86, LYNX1, LYPD1, LYPD3, LYPD4, LYPD5, LYPLA2, LYRM4, LYZL1, MACC1, MAD2L2, MAF1, MAG, MAGOH, MAMSTR, MAN2A2, MAN2B1, MAP1LC3A, MAP2K2, MAP2K3, MAP3K14, MAP3K4, MAP4, MAP7D1, MAPK12, MAPK3, MAPK8IP2, MAPKAP1, MAPKAPK2, MAPRE3, MARK2, MAST1, MAST4, MATCAP1, MBD6, MBP, MCAT, MCM3, MCOLN1, MCRS1, MDFI, MDK, MDP1, MEAF6, MECR, MED10, MED11, MED12, MED18, MED24, MEDAG, MEF2D, MEGF8, MEGF9, MEIOB, MEIS3, METTL27, METTL9, MFGE8, MFHAS1, MFSD11, MFSD12, MGAT4B, MGAT5, MGAT5B, MICAL1, MICAL2, MICALL1, MICOS10, MIGA2, MIIP, MINDY1, MKNK1, MKRN1, MKRN2, MLF2, MLLT1, MLN, MMAA, MMAB, MMP11, MMP15, MMP23B, MOB3A, MOBP, MOCS1, MON1A, MORC4, MORN3, MORN4, MORN5, MOSPD3, MOV10, MPP1, MPRIP, MRGBP, MRGPRF, MRI1, MRM2, MROH7, MRPL12, MRPL2, MRPL27, MRPL28, MRPL30, MRPL37, MRPL38, MRPL39, MRPL41, MRPL52, MRPL55, MRPS18A, MRPS34, MRPS5, MRPS9, MSC, MSMB, MSX2, MT2A, MTCP1, MTG1, MTHFR, MTHFSD, MTMR3, MTOR, MTR, MTUS2, MUSTN1, MVB12B, MVD, MVK, MX1, MXD3, MXRA7, MYBL2, MYBPC2, MYBPH, MYH10, MYH11, MYH8, MYH9, MYL11, MYL2, MYL4, MYL6B, MYL7, MYO10, MYO18A, MYO18B, MYO1A, MYO1C, MYO1E, MYO1F, MYO1G, MYOM1, MYOZ3, MZB1, NAB2, NAGK, NAGLU, NAPA, NARS1, NAV1, NAV2, NBAS, NBEAL2, NCF1, NCLN, NCOA3, NCR3, NCSTN, NDST2, NDST3, NDUFA10, NDUFA11, NDUFA13, NDUFA3, NDUFA7, NDUFB11, NDUFB7, NDUFS7, NEDD4L, NEDD8, NEFM, NELFB, NENF, NEO1, NES, NEURL4, NF2, NFE2L1, NFS1, NGEF, NGF, NHERF1, NIBAN1, NIBAN2, NIPAL4, NLE1, NLRP12, NME3, NMRK2, NOB1, NOC2L, NOL10, NOMO1, NOP14, NOP2, NOP56, NOS1AP, NOTCH1, NPEPL1, NPFF, NPNT, NPR1, NPR2, NPTX2, NPY, NR1H2, NR1I3, NR2F1, NR2F6, NRAP, NRBP1, NRF1, NRM, NRSN2, NSDHL, NSFL1C, NSMCE3, NSUN7, NT5C, NT5C3B, NT5DC2, NTAN1, NTSR2, NUAK1, NUCB2, NUCLEOLIN, NUDC, NUDT16L1, NUMA1, NUMBL, NUP188, NUPR1, NXF1, NXT1, OAZ3, ODAD3, OGFOD2, OGFR, OGG1, ONECUT2, OOEP, OPA3, OPN1LW, OPN1SW, OPRM1, ORAI1, ORC6, ORMDL3, OSCP1, OSR1, OTOS, OTUD7A, OTULINL, OXCT2, OXT, P2RX1, P2RY6, P2RY8, P3H3, P3H4, PACS1, PACSIN3, PADI3, PAIP2B, PAK1IP1, PALM2AKAP2, PANK4, PAQR3, PARD6A, PARK7, PARP1, PARS2, PATE1, PC, PCBP3, PCBP4, PCDH1, PCGF1, PCID2, PCK2, PCOLCE, PCSK6, PDAP1, PDCD11, PDE1B, PDE4A, PDE4C, PDE6D, PDE6G, PDGFRB, PDIA3, PDK3, PDLIM4, PDXP, PDZD4, PDZK1IP1, PELI2, PER1, PFDN5, PFKL, PFKP, PGAM5, PGBD5, PGD, PGF, PGGT1B, PGLYRP1, PGLYRP3, PGS1, PHACTR2, PHF11, PHF12, PHF19, PHLDB3, PHOSPHO1, PHYKPL, PIAS1, PICK1, PIDD1, PIEZO1, PIGV, PIK3R2, PIK3R6, PIN1, PIP4K2B, PKDCC, PKIG, PKM, PKN1, PKNOX2, PLA2G2D, PLA2G4B, PLA2G4D, PLAC9, PLAUR, PLBD2, PLCB2, PLCB3, PLCD1, PLCG1, PLCL1, PLD3, PLEC, PLEK, PLEKHA8, PLEKHD1, PLEKHS1, PLIN2, PLIN3, PLK1, PLOD3, PLPP2, PLPP4, PLSCR3, PLTP, PLXNA2, PLXNA4, PLXNB1, PLXNB2, PM20D1, PMVK, PNLIPRP2, PNOC, PNPLA1, PNPLA5, PODNL1, POFUT2, POLA2, POLB, POLD1, POLD2, POLL, POLR2E, POLR2F, POLR2I, POLR3A, POM121L2, POMT2, POR, PORCN, POU2F1, POU3F2, POU4F3, POU6F1, PPIH, PPL, PPM1G, PPOX, PPP1CA, PPP1R12C, PPP1R13L, PPP1R14A, PPP1R18, PPP1R27, PPP1R35, PPP1R37, PPP1R7, PPP4C, PPP4R1, PPRC1, PPY, PRADC1, PRCC, PREX1, PRKAA1, PRKACA, PRKAG3, PRKCA, PRKCD, PRKCG, PRKCSH, PRKCZ, PRKG2, PRKRIP1, PRMT6, PRMT7, PRMT8, PROCA1, PRPF19, PRPF3, PRPF6, PRPF8, PRPH2, PRR14, PRR14L, PRR15L, PRR7, PRRC2A, PRRC2B, PRRG2, PRRT4, PRSS53, PSAP, PSD2, PSEN2, PSMB7, PSMB9, PSMC1, PSMC3, PSMC4, PSMD11, PSMD4, PSME1, PSME3, PSTPIP1, PTAFR, PTCRA, PTGES, PTGFR, PTGIS, PTGS1, PTK7, PTOV1, PTPA, PTPN22, PTPN6, PTPRCAP, PTPRN, PTRHD1, PUDP, PUF60, PVR, PWP2, PWWP2B, PYCR1, PYGL, PYGM, R3HCC1, R3HDM2, R3HDM4, RAB11B, RAB11FIP3, RAB15, RAB1B, RAB24, RAB25, RAB26, RAB35, RAB37, RAB3A, RAB4B, RAB5C, RABGGTA, RAC1, RAD54L2, RALBP1, RALGPS1, RALY, RAMP2, RANBP1, RANBP3, RANGAP1, RANGRF, RAP1GAP, RAP2A, RAPGEF1, RAPGEF3, RARRES2, RASA4, RASEF, RASGRP2, RASSF5, RASSF7, RBCK1, RBM10, RBM15B, RBM4, RBM42, RBMS2, RBP1, RBP4, RBP5, RCN3, RCVRN, REEP2, REEP4, REEP6, REN, RESP18, RETN, REXO1, RFXANK, RGL2, RGS3, RHBDD2, RHBDF1, RHBDF2, RHBDL1, RHNO1, RHOC, RHOD, RHOG, RHPN1, RIBC1, RIC8A, RIMS3, RIMS4, RING1, RIPOR1, RNASE1, RNASE13, RNASE2, RNASEH2A, RNASEK, RNASEL, RNF10, RNF121, RNF122, RNF135, RNF215, RNF217, RNF220, RNF25, RNF38, RNF41, ROBO4, ROMO1, RPAP2, RPL10, RPL13, RPL13A, RPL18A, RPL28, RPL29, RPL30, RPL8, RPLP0, RPS18, RPS19BP1, RPS26, RPS3, RPS5, RPS9, RRBP1, RRP8, RRP9, RS1, RSPH10B, RSPH6A, RSPH9, RTN2, RUFY1, RUVBL1, RUVBL2, RXRG, RYR1, S100A1, S100A12, S100A16, S100A3, S100A4, S100A5, S100A7, S100A8, S1PR4, SAA1, SAG, SAMD1, SAMD14, SAMD4A, SAMHD1, SAMM50, SAP30BP, SAPCD1, SART1, SAXO4, SBNO2, SBSN, SCAMP3, SCAMP4, SCAND1, SCAP, SCGB1C1, SCGB3A2, SCN2B, SCNN1B, SCRIB, SCUBE1, SCUBE2, SCYL1, SDC3, SDHA, SDSL, SEBOX, SEC14L6, SEC61A1, SEL1L, SELENOW, SELPLG, SEMA4A, SEMA4B, SERINC2, SERPINA1, SERPINA12, SERPINB11, SERPINB2, SERPINF2, SERPINH1, SETMAR, SF3B2, SFN, SFRP1, SFRP5, SFSWAP, SFTPB, SFXN3, SGCA, SGPL1, SGTA, SH2B1, SH2D5, SH3BGRL3, SH3BP5, SH3GL1, SH3GLB2, SHB, SHC3, SHF, SHISA4, SHKBP1, SIDT1, SIGLEC10, SIK3, SIL1, SIPA1, SIRT6, SIVA1, SKIC2, SLC13A4, SLC13A5, SLC15A3, SLC16A11, SLC16A13, SLC16A6, SLC1A2, SLC1A6, SLC1A7, SLC22A17, SLC24A2, SLC24A4, SLC25A14, SLC25A19, SLC25A22, SLC25A29, SLC25A41, SLC27A5, SLC29A2, SLC30A2, SLC34A2, SLC35D4, SLC35H1, SLC36A1, SLC37A4, SLC38A12, SLC3A1, SLC3A2, SLC47A2, SLC4A1, SLC4A11, SLC4A2, SLC4A3, SLC50A1, SLC5A11, SLC5A5, SLC6A13, SLC6A17, SLC6A2, SLC6A8, SLC7A2, SLC9A1, SLCO4A1, SLIT3, SLITRK1, SLURP1, SMAD3, SMAD6, SMC1B, SMCP, SMG5, SMG6, SMG7, SMG9, SMIM7, SMOC1, SMOC2, SNAI1, SNCB, SNN, SNRNP200, SNRNP25, SNRNP35, SNRNP70, SNRPB, SNRPD2, SNTB1, SNX1, SNX16, SNX17, SNX19, SNX21, SNX33, SNX8, SOCS3, SOCS7, SOD3, SOWAHB, SOX10, SOX14, SOX15, SPAG7, SPATA20, SPATA24, SPATA2L, SPECC1, SPEF1, SPEG, SPHK1, SPI1, SPINK7, SPINT1, SPINT2, SPMAP2, SPMIP9, SPNS1, SPPL3, SPRYD3, SPSB4, SPTLC3, SRA1, SRC, SRM, SRPK3, SRRM4, SRSF9, SSBP3, SSH3, SSR2, SSR3, SSR4, SSRP1, SSTR2, SSTR5, SSU72, ST3GAL1, ST3GAL2, ST3GAL4, ST6GAL1, ST6GALNAC2, ST6GALNAC4, ST6GALNAC5, ST8SIA3, STAC2, STAC3, STAP2, STAR, STARD5, STARD9, STAT5B, STIM1, STING1, STIP1, STK10, STK24, STK25, STK32B, STMN3, STMN4, STOML2, STPG1, STUB1, STX5, STXBP1, STXBP2, STYXL1, SUGP1, SULT2B1, SUMF1, SUN2, SUPT4H1, SUPT5H, SURF4, SV2A, SYCE3, SYN3, SYNE1, SYNE3, SYNGR2, SYT12, TACC3, TADA3, TAF4, TAGLN, TAGLN2, TAMALIN, TAPT1, TARBP2, TARS2, TBC1D10C, TBC1D13, TBC1D17, TBC1D25, TBC1D2B, TBC1D30, TBCB, TBCD, TBL1X, TBP, TBX4, TBXT, TCEA2, TCF21, TCF3, TCIRG1, TCN2, TCOF1, TCTA, TDRKH, TEAD4, TECPR1, TECR, TECTB, TEKT2, TEKT3, TEKT5, TEN1, TESK1, TESPA1, TEX261, TEX35, TFAP2D, TFAP4, TFCP2L1, TFF1, TFIP11, TGFBI, TGM1, TGM7, THADA, THAP8, THBD, THEM5, THEMIS2, THOC5, THOC6, THOP1, THPO, THRA, THY1, TIMM10, TIMM17A, TIMM21, TIMM50, TIMM8B, TINAGL1, TIPE1, TK1, TKFC, TLCD1, TLCD3A, TLE5, TLN2, TLR4, TLX2, TM4SF5, TM9SF4, TMC4, TMC6, TMC7, TMC8, TMED1, TMEM106A, TMEM114, TMEM119, TMEM120A, TMEM127, TMEM129, TMEM132A, TMEM141, TMEM147, TMEM160, TMEM163, TMEM176A, TMEM176B, TMEM184B, TMEM205, TMEM219, TMEM223, TMEM229A, TMEM248, TMEM37, TMEM40, TMEM54, TMEM59L, TMEM63A, TMEM68, TMEM80, TMEM89, TMEM9, TMOD4, TMPRSS2, TMPRSS4, TMT1B, TMTC1, TMUB1, TMX2, TNFAIP2, TNFRSF12A, TNFRSF13B, TNFSF12, TNIP1, TNNI2, TNNI3, TNNT1, TNXB, TOM1, TOMM40, TOR2A, TP53, TP53I3, TPGS1, TPGS2, TPM2, TPPP, TPPP2, TPPP3, TRAF1, TRAF3IP3, TRAF4, TRAF7, TRAP1, TRAPPC10, TRAPPC5, TREM1, TREX1, TRH, TRIM11, TRIM28, TRIM3, TRIM56, TRIO, TRIP6, TRMT2A, TRPC4, TRPC7, TRPV2, TRPV4, TSACC, TSC2, TSC22D4, TSEN2, TSEN34, TSEN54, TSGA13, TSPYL1, TSR3, TSSK4, TST, TTC1, TTC22, TTC9, TTF2, TTI1, TTL, TTLL1, TTYH2, TUBB4B, TUBG1, TUBGCP2, TUFM, TWIST2, TXLNA, TXN2, UBA1, UBAC1, UBALD2, UBE2Q1, UBE2S, UBE3B, UBE3C, UBL4A, UBL5, UBP1, UBR2, UBR4, UBTD1, UBTF, UBXN6, UCK2, UCP2, UMPS, UNC93A, UNC93B1, UNK, UPB1, UPK1A, UPK3A, URB2, URM1, USE1, USF2, USP2, USP21, USP28, USP31, USP36, USP4, USP40, USP48, USP5, USP54, UTF1, UTP14A, UXT, VAMP2, VAMP8, VANGL1, VARS2, VASH1, VASP, VAT1, VDAC2, VDR, VEGFA, VEGFB, VGLL2, VPREB3, VPS11, VPS16, VPS4A, VPS51, VPS52, VPS72, VPS8, VTN, VWA1, VWC2L, VWF, WBP1, WBP1L, WBP2, WDFY1, WDFY3, WDFY4, WDR13, WDR18, WDR27, WDR38, WDR45, WDR46, WDR54, WDR7, WDR83, WDR91, WFDC1, WFDC2, WFDC3, WFIKKN1, WHR1, WIPF2, WIPI1, WIPI2, WRAP73, WSCD1, WSCD2, WTIP, XAB2, XCL1, XCR1, XPC, XPNPEP2, YBEY, YDJC, YIPF3, YJU2B, YKT6, YPEL3, ZBED4, ZBTB17, ZBTB2, ZBTB32, ZBTB40, ZBTB45, ZC2HC1B, ZCCHC18, ZCWPW1, ZDHHC14, ZDHHC16, ZFAND2B, ZFP36L1, ZFTRAF1, ZFYVE1, ZFYVE9, ZKSCAN1, ZKSCAN5, ZMAT5, ZMIZ1, ZNF142, ZNF174, ZNF202, ZNF232, ZNF335, ZNF35, ZNF395, ZNF48, ZNF512B, ZNF513, ZNF574, ZNF598, ZNF609, ZNF622, ZNF653, ZNF688, ZNF692, ZNF697, ZNF771, ZNF789, ZNF821, ZNF865, ZNHIT1, ZNHIT3, ZPLD1, ZSWIM8, ZYX
